Paper: PMC8809958
Source: Rummagene, which extracts columns of genes from supplementary tables. Genes are given as human symbols even where the study used another organism, and not in the table's order.

Column: KBIE_12_2000245.nxml--Gene
Caption: compared in the CNVs regions of three pedigrees (Table 8) and five sporadic cases (**Table 9**)  CNVs amplification/deletion of 51 immune related genes in 5 sporadic casesD1D2D3D4D5
Genes (9): ARK2N, BTLA, DDX28, FOXC2, HLA-DRB1, KCNB1, SSU72, TAF1L, ZNF180
